Paper: PMC7518428
Gene lists read by software from the paper's tables and supplementary files (Rummagene). Names were converted to human gene symbols, whatever the organism studied; row order is not kept.

Column: 41598_2020_Article_72893.nxml--Sample
Caption: Raw reads ranging from 69.73 to 74.58 M were detected in each sample (Table **1**)  Summary of read number from pericarps and nutlets align to reference genomeNS1NS2NS3NDPS1PS2PS3PD1PD2PD3
Genes (7): KRAS, LZTR1, NDP, PAF1, PSEN1, PSEN2, PTPN11
